Paper: PMC10835968
Gene lists read by software from the paper's tables and supplementary files (Rummagene). Names were converted to human gene symbols, whatever the organism studied; row order is not kept.

Column: 13018_2024_4583_MOESM1_ESM.docx-1-Name
Genes (30): PENK TNFAIP6 ADM CISH HILPDA MAFF TNFSF15 TOP2A CDKN1A TGFBI GRIA2 FOSB MKI67 THY1 ASPM COL1A1 AMTN RND1 HBB DDIT4 CSRNP1 JUN KIT LRRC15 ATF3 SLC38A3 ELF3 SIK1 ST6GALNAC5 POSTN

Column: 13018_2024_4583_MOESM1_ESM.docx-2-Name
Genes (30): EIF3F TMOD1 CYP4B1 GPM6B FKBP5 SLC7A8 EPHB2 SERPINF1 MAOA TSC22D3 SSX2IP MMP13 BMP1 TXNIP PDE2A SAA2 POSTN ADM COL1A2 ALOX5 HLA-DRA COL9A1 CXCL8 MXRA5 PCK1 COL1A1 PDK4 HILPDA DDIT4 MT1X
